Paper: PMC11573384
Gene lists read by software from the paper's tables and supplementary files (Rummagene). Names were converted to human gene symbols, whatever the organism studied; row order is not kept.

Column: 241173-guide-1-at.pdf-35-
Genes (6): RPS16, RPS17, RPS18, RPS19, RPS20, RPS21

Column: 241173-guide-1-at.pdf-50-
Genes (7): FAU, HTR1E, RPS25, RPS26, RPS27, RPS28, RPS29

Column: 241173-guide-1-at.pdf-51-
Genes (8): RPS16, RPS17, RPS18, RPS19, RPS20, RPS21, RPS23, RPS24

Column: 241173-guide-1-at.pdf-57-
Genes (13): FAU, HTR1E, RPS18, RPS19, RPS20, RPS21, RPS23, RPS24, RPS25, RPS26, RPS27, RPS28, RPS29

Column: 241173-guide-1-at.pdf-68-
Genes (8): FAU, HTR1E, RPS24, RPS25, RPS26, RPS27, RPS28, RPS29
